Paper: PMC12599776
Gene lists read by software from the paper's tables and supplementary files (Rummagene). Names were converted to human gene symbols, whatever the organism studied; row order is not kept.

Column: medi-104-e45752-s001.pdf-0-Gene
Genes (13): ADAMTS3, ALDH1A2, APOE, BCL7B, CETP, DOCK7, GCKR, LDLR, LIPC, PCSK9, SERPINA1, TXNL4B, ZPR1

Column: medi-104-e45752-s001.pdf-0-Gene_1
Genes (14): ANGPTL4, AP1G1, APOE, CETP, GCKR, LDLR, LPA, LPL, MLXIPL, PLTP, PTGDR, SLC16A10, SPI1, ZPR1

Column: medi-104-e45752-s001.pdf-1-GALNT2
Genes (6): APOC1, FADS2, LIPC, MAGI2, MYBPHL, ZPR1
